Paper: PMC4650697
Source: Rummagene, which extracts columns of genes from supplementary tables. Genes are given as human symbols even where the study used another organism, and not in the table's order.

Column: srep10839.nxml--Gene
Caption: Kit mix (Qiagen). Specific primer pairs were designed and validated in terms of efficiency (**Table 1**)  Gene markers and corresponding primersKERALUMCOL5A1CD34ALDH1A1ALDH3A1POLR2B
Genes (7): ALDH1A1 ALDH3A1 CD34 COL5A1 KERA LUM POLR2B
